Paper: PMC9151003
Source: Rummagene, which extracts columns of genes from supplementary tables. Genes are given as human symbols even where the study used another organism, and not in the table's order.

Column: OMCL2022-5687238.pdf-8-TP53
Genes (18): AHNAK2, APC, ATRX, CACNA1H, CSMD1, DMD, DNAH5, LRP1, LRP2, MUC16, MUC5B, PCLO, RB1, RYR1, SCN2A, SYNE1, TTN, USH2A

Column: OMCL2022-5687238.pdf-11-SKIL
Genes (30): BMPR2, CDH1, CDK9, CDKN1C, CTNNB1, ENG, FKBP1A, FNTA, FURIN, HDAC1, HIPK2, ID1, ID2, ID3, IFNGR2, JUNB, KLF10, LEFTY2, LTBP2, MAP3K7, NCOR2, NOG, PMEPA1, PPM1A, PPP1CA, PPP1R15A, RAB31, RHOA, SERPINE1, SKI
